Paper: PMC6902017
Gene lists read by software from the paper's tables and supplementary files (Rummagene). Names were converted to human gene symbols, whatever the organism studied; row order is not kept.

Column: DataSheet_1.docx-0-GS_a
Caption: biomarker genes with significantly different frequencies in tumor and normal samples are listed in **Supplementary Table 1**  Click here for additional data file
Genes (14): COL11A1, S100A7, CST1, CYP2B6, CEACAM5, PRAME, GFRA1, NKAIN1, MMP1, CLEC3A, BMPR1B, SYT13, CEACAM6, KCNJ3

Column: DataSheet_1.docx-2-GS_a
Caption: biomarker genes with significantly different frequencies in tumor and normal samples are listed in **Supplementary Table 1**  Click here for additional data file
Genes (13): MS4A1, LRP2, ELOVL6, CD37, IRF5, HLA-DRB4, MMP8, RHOF, CPS1, TRAM1L1, IGLL5, CD5L, MMP9
